Paper: PMC6487689
Source: Rummagene, which extracts columns of genes from supplementary tables. Genes are given as human symbols even where the study used another organism, and not in the table's order.

Column: FEB4-9-1020-s003.xlsx-Munka1-Unnamed_0
Caption: Table S3. Comparison of the concentrations of cytokines and chemokines measured in tears and aqueous humour to data published in the scientific literature  Click here for additional data file
Genes (16): IL17A, IL9, IL5, IL15, IL10, CCL5, CCL2, IL1RN, IL4, CXCL10, VEGFA, IL2, IL7, TNF, IL13, IL6

Column: FEB4-9-1020-s004.xlsx-Munka1-Analyte
Caption: Table S4. The effect of gender, type of glaucoma and the number of eye drops administrated on the concentration of cytokines and chemokines. The number of cases in each group, the mean rank, the sum of ranks and the p values given by the nonparametric Manny‐Whitney U‐test are shown in case of each analyte  Click here for additional data file
Genes (16): IL4, IL2, CXCL8, VEGFA, IL9, IL13, IL10, IL15, CSF2, IL17A, CCL2, IL5, IL6, CSF3, IL7, CCL5
